Paper: PMC8117102
Source: Rummagene, which extracts columns of genes from supplementary tables. Genes are given as human symbols even where the study used another organism, and not in the table's order.

Column: Table_2.docx-0-Upregulated_genes
Caption: included 2,529 upregulated and 1,866 downregulated genes. The top 20 DEGs are listed in **Supplementary Table 2**  Click here for additional data file
Genes (16): ARHGEF35 ARL17B CABP7 COX6A2 GPR153 GPR78 GSTT1 H4C5 HOXA6 IFITM5 NEUROG1 NEUROG3 PCSK1N PF4 POU3F3 SOST

Column: Table_2.docx-0-Downregulated_genes
Caption: included 2,529 upregulated and 1,866 downregulated genes. The top 20 DEGs are listed in **Supplementary Table 2**  Click here for additional data file
Genes (17): CCL7 CHL1 CX3CR1 CYP4Z1 DKK1 DYNLT5 EOGT IL13 IL33 IL6 KLRF1 PROK2 RGS13 RNASE2 TM4SF1 TUBE1 VIP

Column: Table_3.docx-0-Gene_Symbol
Caption: genes: EP300, MMP2, CDH2, CDK2, GNG10, ALB, SMC2, DHX15, CUL3, BTBD1, and LTN1 (see **Supplementary Table 3**)  Click here for additional data file
Genes (11): ALB BTBD1 CDH2 CDK2 CUL3 DHX15 EP300 GNG10 LTN1 MMP2 SMC2
